Source: Rummagene, which extracts columns of genes from supplementary tables. Genes are given as human symbols even where the study used another organism, and not in the table's order.

Genes (51): B3GAT1, BCL6, CCR7, CCR8, CD163, CD19, CD1C, CD4, CD7, CD79A, CD8A, CD8B, CEACAM8, CPA3, FOXP3, GATA3, HDC, HLA-DPA1, HLA-DPB1, HLA-DQB1, HLA-DRA, IL13, IL17A, IL21, IRF5, ITGAM, ITGAX, KIR2DL1, KIR2DL3, KIR2DL4, KIR2DS4, KIR3DL1, KIR3DL2, KIR3DL3, MRC1, MS4A2, MS4A4A, NOS2, NRP1, PTGS2, STAT1, STAT3, STAT4, STAT5A, STAT5B, STAT6, TBX21, THBD, TPSAB1, TPSB2, VSIG4
Column: main.nxml-Table_3-Biomarker

Genes (488): A1BG, ABHD14A, ABHD14B, ACBD4, ACTR2, ADAM17, ADNP, AGO2, AGO3, AGTPBP1, ALKBH7, ALMS1, AMER1, AMMECR1L, ANAPC1, ANKIB1, ANKRD17, ANKS1A, ANLN, ANTKMT, AREL1, ARHGAP11A, ARHGAP11B, ARHGAP21, ARL5B, ASAP2, ASCC3, ASPM, ASXL2, ATAD2B, ATAD5, ATF7IP, ATL2, ATP11A, ATP13A3, ATP2C1, ATP5F1D, ATP6V0E1, ATXN1L, B4GALT7, BAD, BARD1, BAZ1A, BAZ1B, BEND3, BICD1, BIRC6, BLM, BLOC1S1, BLVRB, BORCS6, BRCA2, BRIP1, BRWD3, BTBD3, BUB1, BUB1B, C12orf57, CAD, CAMK1, CAMSAP1, CARMIL1, CASP8AP2, CBL, CCDC106, CCDC12, CCDC138, CCDC159, CCDC24, CCNJ, CD63, CDK8, CEBPZ, CENPE, CENPF, CENPI, CENPL, CENPO, CEP128, CEP152, CEP170, CEP192, CFAP184, CHCHD5, CHMP2A, CIB1, CIP2A, CIRBP, CKAP2, CKAP2L, CKAP5, CLASP1, CLOCK, CLSPN, CNOT1, CNOT9, COA3, COA7, COPS9, COQ4, COX14, COX7C, CPSF6, CSNK2A3, CST3, CTTNBP2NL, CYB561D2, CYB5D2, DCUN1D1, DDX18, DDX21, DEK, DHTKD1, DHX33, DHX57, DHX9, DNA2, DNAJC17, DNMT3A, DNMT3B, DOCK7, DPP7, DSC2, DYRK2, E2F3, E2F8, ECI1, ECT2, EHBP1, EIF4EBP3, ELK4, ELOB, EML2, EML4, EPC1, ETV3, EVA1B, EXOC6B, FAM168B, FAM174A, FANCB, FBXO11, FBXO5, FBXW4, FIGNL1, FIS1, FLYWCH2, FMNL2, FOXN2, FRRS1, G6PC3, GABARAP, GAMT, GAN, GAS2L3, GEN1, GHDC, GMCL1, GMEB1, GNL3L, GNPTG, GPATCH11, GPR156, GPX1, GPX4, GSK3B, GTF3C2, GTF3C3, GTF3C4, HACD2, HACE1, HAGH, HASPIN, HAUS6, HCFC1R1, HDAC2, HEATR1, HEXIM2, HIVEP1, HIVEP2, HMGCL, HUWE1, ICE1, IDUA, IFI35, IFITM2, IFT43, INAFM1, INCENP, IPMK, JMJD8, KCTD20, KDM1B, KDM3A, KIDINS220, KIF11, KIF14, KIF15, KIF18A, KIF1B, KIF20B, KLF11, KLHL23, KNL1, KPNA4, LAMTOR4, LATS1, LIMS1, LMF1, LMNTD2, LRCH3, LRPPRC, LRRC40, LRRC8B, LTC4S, LYRM9, MACF1, MAML2, MAP3K13, MAP3K7, MAPK8, MCM10, MCM4, MCM8, MCRIP2, MDN1, MDP1, MED14, METRN, METTL26, MEX3A, MEX3C, MFHAS1, MFN1, MGAT5, MGMT, MICOS13, MIS18BP1, MKI67, MLLT10, MLXIP, MMS22L, MOB1A, MPG, MPZL3, MRNIP, MRPL19, MRPL43, MRPL54, MSH2, MSH6, MTBP, MTHFD2, MYG1, MYL5, NAA25, NAA38, NAGLU, NAPA, NCAPD2, NCAPG2, NCAPH, NCBP1, NDC1, NDUFA2, NDUFAF3, NDUFB10, NDUFS7, NEMP1, NFYA, NHSL1, NINJ1, NLN, NME3, NPAS1, NPDC1, NPRL2, NR2C2, NSMCE1, NUDT18, NUDT22, NUP153, NUP155, NUP160, NUP205, OCEL1, OPA1, ORAI3, OSBPL11, P4HTM, PAPOLG, PAQR3, PATL1, PCP2, PEX11G, PFDN5, PHF1, PHF6, PHPT1, PIERCE1, PIGQ, PIK3CA, PLAGL2, PLK4, POLD4, POLQ, POLR1A, POLR1B, POLR2B, POLR2L, POMK, PPM1L, PPP1CB, PPP3R1, PPP4R3B, PRIM2, PRKCI, PRKD3, PRKDC, PROSER1, PRPF40A, PRR11, PRR14L, PRRC2C, PSME4, PTCD3, PTPN11, PTPN4, PTRH1, PUM2, QSER1, QTRT2, R3HDM1, RAB17, RAB24, RAB4B, RABAC1, RAD51AP1, RAD54L2, RANGRF, RAP2A, RASA2, RBL1, RBM12B, RC3H2, REST, REV3L, RFC3, RFWD3, RIF1, RLF, RMND5A, RNASEK, RNF168, RNGTT, RNH1, ROCK2, RPL7L1, RPS27L, RRP1B, RTKN2, SAMD4B, SANBR, SAP130, SASS6, SBNO1, SCN1B, SCRN2, SCYL2, SDSL, SELENOM, SENP1, SERTAD4, SETD5, SGO1, SGO2, SHPRH, SIGIRR, SIL1, SIRT3, SKP2, SLC27A1, SLC30A6, SLC49A3, SLC61A1, SLC67A1, SLC67A2, SLC7A1, SMC1A, SMC2, SMC3, SMC4, SMC6, SMCHD1, SMIM29, SMURF2, SNAPC2, SNRNP200, SOS1, SPAST, SPIN4, SRA1, SRPK1, STAG1, STAM, STIL, STK16, STRN, STUB1, SURF1, SUV39H2, SYNC, SYNCRIP, TAF2, TBC1D17, TCEAL3, TCERG1, TDG, TET1, TET2, TET3, TEX264, THAP3, TICRR, TMEM115, TMEM129, TMEM205, TMEM219, TMPO, TNFSF12, TNPO3, TOPBP1, TRAPPC10, TRRAP, TTF2, TTK, TUG1, TUSC2, TUT4, TXLNG, U2SURP, UBAP2, UBXN7, UPF2, UQCR11, UQCRQ, USP1, USP34, USP49, USP6NL, VASH2, VPS54, WAC, WDHD1, WDPCP, WDR12, WDR25, WDR43, XPO1, XPO5, XRCC2, YEATS2, YES1, YPEL3, YWHAQ, ZBED4, ZBTB39, ZBTB5, ZC3HAV1L, ZDHHC20, ZFP69B, ZFR, ZNF121, ZNF124, ZNF146, ZNF184, ZNF280C, ZNF286A, ZNF292, ZNF318, ZNF446, ZNF507, ZNF567, ZNF644, ZNF688, ZNF713, ZNF93, ZWILCH
Column: mmc1.xlsx-Sheet1-Supplementary_Table_1_496_genes_chosen_for_enrichment_analysis

Paper: PMC10838756
